Paper: PMC11315440
Source: Rummagene, which extracts columns of genes from supplementary tables. Genes are given as human symbols even where the study used another organism, and not in the table's order.

Column: nihms-2012644.nxml-Table_1-GeneName
Genes (18): CD36, CPT2, DBP, DGAT1, FABP3, FABP4, FABP5, FAS, GAPDH, PEX3, PLIN2, SCD, SLC22A5, SLC25A20, SLC27A1, SLC27A2, SLC27A4, SLC27A6
